Source: Rummagene, which extracts columns of genes from supplementary tables. Genes are given as human symbols even where the study used another organism, and not in the table's order.

Genes (45): ACKR1, ACTA2, APOE, C1QA, CD1C, CD3D, CD3E, CD68, CD79A, CD79B, CD8A, CD8B, CDH5, CLEC10A, CLEC9A, COL1A2, COL3A1, CPA3, CXCL12, FCER1A, FCGR3A, FCN1, GATA2, GJA4, GJA5, GNLY, GZMA, GZMB, IRF7, JCHAIN, KIT, LILRA4, MECOM, MKI67, MS4A1, MSR1, MYH11, NKG7, NR2F2, PECAM1, PLVAP, PRF1, SPIB, VWF, XCR1
Column: CTM2-16-e70856-s006.xlsx-Table_S6-Supplementary_Table_S6_Percentage_of_cells_expressing_each_annotation_marker_in_every_cluster

Genes (22): ACKR1, ALDOA, ALDOC, CD8A, CXCL12, CXCR4, GAPDH, GZMA, GZMB, HIF1A, HK2, IFNG, LDHA, LDHB, PFKFB3, PFKL, PFKM, PKM, PRF1, SLC16A3, SLC16A4, SLC16A7
Column: CTM2-16-e70856-s001.xlsx-Key_genes_FDR-Gene

Paper: PMC13669426
